Paper: PMC11116038
Source: Rummagene, which extracts columns of genes from supplementary tables. Genes are given as human symbols even where the study used another organism, and not in the table's order.

Column: v319.xml-TABLE_2-Gene
Genes (8): CHID1 ARHGAP20 PRAMEF5 MRPS22 TYW1B SLC5A2 SPATA31A3 MSX1
